Source: Rummagene, which extracts columns of genes from supplementary tables. Genes are given as human symbols even where the study used another organism, and not in the table's order.

Genes (34): HDAC10 CARD11 CHSY3 WNT11 TIMP3 DLX6 NFKB1 MEF2C KLF2 HAPLN3 HDAC2 KDM6B COL10A1 BGN ACAN SFRP5 HSPA1B DLX5 SOX9 MYH1 SOD2 GDF5 SOD3 IGF1 IRF4 PDCD4 CD37 COL2A1 WNT5B FGF2 SDF4 NEB TTN AJUBA
Column: 41598_2020_Article_77178.nxml--Gene_symbol_s
Caption: factors in TMJ-OA. We also used this model was also characterized in our earlier study**1**  LOXL2-regulated genes in human cartilage/Geltrex implants in nude miceACANSOD3DLX5HAPLN3KLF2CHSY3SOD2HSPA1BSFRP5WNT5BDLX6BGNTIMP3HDAC10SDF4AJUBACD97GDF5SOX9COL10A1FGF2IGF1KDM6BCOL2A1NFKB1PDCD4HDAC2CD37WNT11MEF2CCARD11IRF4NEBMYH1TTN

Paper: PMC7678826
